Paper: PMC11536589
Gene lists read by software from the paper's tables and supplementary files (Rummagene). Names were converted to human gene symbols, whatever the organism studied; row order is not kept.

Column: 10020_2024_972_MOESM1_ESM.docx-0-Gene
Genes (6): TCF4, GPX4, CTNNB1, GAPDH, GSTM1, MGST1
